Paper: PMC9096934
Gene lists read by software from the paper's tables and supplementary files (Rummagene). Names were converted to human gene symbols, whatever the organism studied; row order is not kept.

Column: ao2c00439.nxml--Unnamed_0
Caption: (IC50) of the crude extract and the compounds was calculated and is presented in **Table 4**  EC50 Values of Bioactive Compounds Against NO Production in RAW 264.7 CellsALEX-MC1C2C3C4C5C6C7C8ibuprofen
Genes (6): C2, C3, C4A, C5, C6, C7
